Paper: PMC11464922
Source: Rummagene, which extracts columns of genes from supplementary tables. Genes are given as human symbols even where the study used another organism, and not in the table's order.

Column: Table1.docx-0-Gene
Genes (26): AKT1, BCL2, BRMS1, CAV1, CEACAM5, CEACAM6, CHEK2, CRYBA1, DAPK2, E2F1, IKBKG, ITGA5, ITGB1, MAP3K7, MCL1, MTOR, NOTCH1, NTRK2, PDK4, PIK3CA, PTK2, PTRH2, SRC, STK11, TLE1, TSC2
